Paper: PMC6964063
Source: Rummagene, which extracts columns of genes from supplementary tables. Genes are given as human symbols even where the study used another organism, and not in the table's order.

Column: 12863_2020_809_MOESM5_ESM.xlsx-No_treatment-factor
Caption: bound in cells grown under normal conditions as well as in cells treated with **5**  Additional file 5: Table S3. Motif clusters associated with SMCHD1 genomic occupancy
Genes (144): RARB MAX TBX4 MESP1 REST HMGN1 SMAD3 TFAP2B NFKB2 SREBF1 NR2F2 MEF2D SP4 SP2 E2F6 PAX5 PPARA ZIC3 ESR1 BRCA1 TGIF1 ZNF589 ZNF740 PATZ1 MNT MAFA NFIB TGIF2 NR2F1 GLI2 TFCP2 TGIF2LX ZNF711 ARNT SP8 SP1 USF1 REL ZNF143 SNAI2 HEY1 GLI1 NFKB1 HES1 HIC1 TCF4 YY2 TP63 GLIS3 EPAS1 CENPB HES5 MSC MLXIPL SREBF2 ZIC4 IKZF1 MGA ZBTB7A ATF4 TEAD2 EGR3 TCF12 PLAGL1 MLX ZBTB49 EGR1 HES7 CTCF HIC2 INSM1 ZBTB7C ESR2 TFE3 THRB RXRG PAX6 ID4 GCM1 GLIS1 ZBTB6 NR1H4 GLIS2 NFIX FIGLA PKNOX2 ZNF219 WT1 PKNOX1 HEY2 NR6A1 ZBTB33 PAX4 E2F3 EGR2 TP73 KLF14 SP3 BHLHE40 TFCP2L1 MEF2B MYOG TBX2 TFAP2A E2F1 SMAD4 HINFP HNF4A TFEB NR1H3 MEF2C RARG VDR GLI3 HNF1B TFEC XBP1 UBP1 TBX1 NR2F6 NHLH1 E2F2 MYC MEIS3 ZEB1 KLF13 TBX5 ZIC1 TAL1 KLF16 ZNF263 PLAG1 EGR4 ZIC2 ATF3 ZBTB7B MTF1 TFAP4 AHR BHLHE41 HIF1A NEUROD1 ZNF524 KLF15

Column: 12863_2020_809_MOESM5_ESM.xlsx-5azaC_treatment-factor
Caption: bound in cells grown under normal conditions as well as in cells treated with **5**  Additional file 5: Table S3. Motif clusters associated with SMCHD1 genomic occupancy
Genes (5): IKZF1 REL RXRG CENPB NR2F6

Column: 12863_2020_809_MOESM3_ESM.xlsx-similar_to_both-LINC01351
Caption: gene ontology analysis and identified biological processes associated with the selected genes. Out of 2**3**  Additional file 3: Table S1. Genes associated with SMCHD1 genomic occupancy
Genes (521): RAB11FIP2 DCUN1D4 DEFB115 OR11H2 CHRM2 USP40 C5orf46 PDGFRA WDHD1 TTBK2 OTOGL PPIAL4D IZUMO1R ACTN2 TBL1X FCMR ACVR1C C7orf33 GYPA LHPP LMNB1 USP17L11 TENT5D RAB11FIP3 GSDME OR4C46 SLC6A19 BHMT HELZ2 LRRC9 DTNA ADCY1 OR51Q1 USP17L15 DPP7 SYT4 IL17REL ATP9B PCLO COBL FRG2 YBEY TPPP ZNF285 ALG10B HHAT EMB TNFRSF6B CAB39L SPMAP2 ZNF717 SP140L CNBD2 DOK6 NKD2 TENT5A IRF4 CATSPERB CYP4F11 COL21A1 TRIO CTDP1 VRK1 KCNS3 CBLL1 SMN1 NFATC1 GABRR1 TUT7 BCAS3 NUDT12 AKAP9 CCDC80 ALKAL2 NRK IL1RAPL1 GAGE7 EFCAB5 SLCO1B1 BET1 SLC13A1 TRIM48 GAGE12J SALL3 ADARB1 COXFA4 OR2T6 RGS7BP PPP6R2 ZNF595 COL6A2 KLHL29 TBC1D3C SH3GLB1 GABRG1 SBNO2 ZNF718 ELK3 EIF3B ITIH6 ABR FER KCND2 FMN2 GOLGA6D AGBL3 BMPER SLC7A14 IGFBP3 FRG2B FOXD4L6 CLVS1 CALN1 CD38 CLPTM1L AP2A2 GABRG2 CWH43 ITGB3BP NBPF11 NUPR2 OR10J1 FSTL4 PRR20E LINGO1 FAM133B ABCB4 WDR72 POTEH IRX1 KCNF1 MED16 USH2A SORBS2 GATA6 CNOT3 PIGG DNAJC5B FOXA1 OR4F16 TP53TG3B TBX22 PCCB SKAP2 PSMA1 BSG NAALADL2 RASEF CBFA2T3 OR11H1 LNPK SNX13 OR10A6 OR2A1 SLC24A3 ART1 CDK14 TAS2R5 FAM135B LCORL RAPGEF2 ERC1 ZXDA CYP26B1 SLC22A2 GAGE2D TAS2R40 DCTD DNAH14 CLDN14 SMIM30 ZNG1E INSIG1 SUGCT NBPF20 ARMH4 IL9R SH3GL2 SCIN KCNA5 BCHE COL23A1 ACTR3B ZCWPW2 ARHGAP39 ADCY2 PIWIL1 QTGAL PHLPP1 TCIM EPPK1 NXPH1 NTM LRP12 LRRD1 THAP4 NOVA1 CACNA2D1 RFC3 MUC1 DYNC1I1 TRIM49B LIPC KIF7 ADRA1D CCDC200 GAGE2B SLC66A3 KCTD3 MUC16 USP17L18 FPR2 BUB3 BLOC1S6 RABGAP1L VGLL2 PCDH18 HFM1 MAL2 CDK5R1 ZFP90 DGCR6 PPP2R3A TBC1D16 CCR1 DNAH5 FOXD4L4 PDE11A SLC6A2 PRKACB ANKRD20A1 SHOX CEP89 EGFR FANK1 ELAPOR2 USP17L17 SOX8 HMGB4 MTPN MAMDC2 DEPDC1 SETMAR SRRM4 RNLS TPBG SEMA3D ARMH2 FAAH2 PABPC5 CLASP2 MALSU1 ANKRD36 PHRF1 KIF26A ZNF138 RALA CNTNAP4 NID1 FRG1 NOC4L SPIN4 GPR35 DPP10 FOXL1 ZMAT4 KCTD16 CCT8L2 CMAS ROCK2 CRLF2 HEATR5A KREMEN1 IQSEC3 ZNF716 SLC2A10 SESN3 ERCC6L2 GYPC ALG10 NBPF15 BRINP3 ROCK1 STXBP6 DYNC2I1 USP17L25 MICAL3 AR INSM1 SCN9A SERINC2 ADAP1 DEUP1 TMEM47 NBPF10 BDH1 ROBO2 MUC3A LINGO2 MBIP CEP72 KRTAP21-2 ITGB1BP1 ATRNL1 POTEA OR4F21 SNTG1 FOXD4L3 ICA1 PPP2R3B ACSS3 RGS3 HS3ST5 MS4A5 LILRA4 HRNR GAGE10 FAM90A7 CHD1L SMOC2 NRARP GAGE13 RAP1GDS1 HPCAL1 SULF1 CADPS2 PRIM2 CA10 AURKAIP1 DEFB109B RIPK4 OR6Q1 C9orf72 FIBCD1 NKX1-1 C8orf89 MUC6 LIPI NCAPG2 PXDN OR10T2 DNAL4 SMARCC1 ESRRG YEATS2 TMEM242 GAGE2A FZD1 SPEF2 HS3ST1 PRR15 PROP1 ACTL7B PEG10 DENND1A ARL4A CNTNAP5 SLC35D1 OPRL1 EYA4 SLC25A5 UBE3A BRMS1L SLC35E4 ARHGAP36 HBM TTC34 UNCX SAMTOR TSPAN12 SPAAR FOXD4L5 CTNNA3 FER1L6 LRRC27 EPHA3 ALCAM FAM228A PGBD2 BRF1 TLCD5 ARSA CDCA2 CCDC71L PRKAG2 TMEM18 ZBTB20 PDCD5 BAGE VIPR2 KCTD12 DPY19L1 DHFR PDE3B IDH3A PIRT WDR45B VPS53 LRRN1 ADAR PSMD14 ATP6V1H KIF2B SLBP UGT2B28 USP17L22 FCGR2A SCFD1 MMP8 OTP PPIAL4G C1QTNF7 RFPL4B SQOR ANKRD30BL NPSR1 LSM6 GRK7 THSD7A HGH1 ZDHHC13 HSD17B13 DCP1A CCDC190 ARHGEF18 WDR35 GPR101 LDLRAP1 MITF BTNL8 CNTNAP2 TPTE DAB1 VPS13B DCDC1 BAGE4 DGKB CAP1 PLEKHG4B GPR39 NTPCR PDE4DIP CCDC83 WSCD1 CNOT4 DOCK8 CSNK2A3 INPP5A RIMBP2 IL17A CMA1 NEMP2 POM121L12 TARP PROS1 TBC1D32 OR11H12 AMY2A RBPJ KCNC2 LPCAT1 FERRY3 ZNG1B COLEC12 FCRL3 AP5M1 GLDC FAM90A10 NDUFB4 NAF1 HCN1 MUC5B TPK1 RNF213 SAMD12 PCP4 MID1 NOTCH2 SDK1 MYT1L HTR1B AMY1A ENTHD1 PLCXD1 KCNK2 KMT2C NIBAN1 MMEL1 PSPC1 PSMB1 PABPC4L SMYD3 LRTM1 CCN2 RUMY3 CAPN11 SH3YL1 OR9I1 FRMD7 TTL HECW1 ZNF92 C10orf90 POTEM ZNF229 TPO NPBWR2 SOX14 ANAPC1 MUC2 ZNF177 FAT1 COP1 BCL2 RNF32 ALPP PELO OR4A47 SCML1 TCF24 TJP1

Column: 12863_2020_809_MOESM3_ESM.xlsx-uniqe_to_control-KCCAT333
Caption: gene ontology analysis and identified biological processes associated with the selected genes. Out of 2**3**  Additional file 3: Table S1. Genes associated with SMCHD1 genomic occupancy
Genes (988): KLRC1 DAZL MOB1B CAMSAP2 SUCLG2 SLC10A4 NT5C2 SERF1A TANC2 TRIM24 BBS9 MIOS AUTS2 OR1C1 MUC20 IL3RA ALK SLC39A10 DUSP6 PCBP3 KSR1 ZNF74 RGS4 ABHD12B INO80C WDR27 SYNPR LIPH PRLH SLC4A10 CDCA7L NUDT3 KLHDC4 CAVIN4 AUH SEMG1 LCLAT1 CD96 RGSL1 NTN4 NRF1 MMP16 ZNF407 CD55 TMEM229A NOAZFP NEDD9 COA6 PRSS35 SLC25A13 DYNAP TRIM28 RCAN2 GLYATL2 CLIP4 LAMC2 FHAD1 OCIAD2 GORAB UAP1 TRDMT1 PDE4D PLAGL1 PHAF1 C1orf105 SEMA3C TCHP GZMB FRMD6 SP8 PPIAL4A CEP112 TUBB8 SH3BP5L KPNB1 DDAH1 TBC1D3G SNX16 GPM6A UNC5C ABCA8 ABCA5 UNC13C TBX18 ADRA2C SHQ1 DBNDD1 LMBRD1 MEI4 SCYL3 DIP2B SIPA1L2 ADRA2A ID4 MYO1E PLCB4 IFNB1 INTS6L STK17A PRG4 TRPM4 DACH2 ENOX2 PSMD12 ZNF678 PLOD2 GALNT5 HNRNPA1L2 AHR ATXN2L EPS15L1 CRIPT ZNF735 RAB27A GPI FGF7 ARHGEF10 DIPK2A ORC5 OSBPL9 MAFB TNKS UGT8 RCAN1 ZFP36L1 NAV3 TMEFF2 PTCHD3 GALNT17 POMZP3 LPCAT3 CPNE3 PEPD OR6K3 SPOCK3 HPGD OR10K1 GPC1 RASA1 FBXO16 SSX2 DRD5 SPRED2 SH3RF1 FOXP1 RIMBP3 TFPI TLE4 ETV1 POTEJ PIK3C3 FLG2 CEBPZOS PRDX6 PON1 GASK1B CATSPERE NPY MANF MMD TFPI2 SPATC1L CHCT1 C1QTNF8 PLXNB3 STARD3NL RGS5 SMARCA1 PRL ASXL2 IL20RB OR52D1 IVNS1ABP ZNF705G DNAH11 FKBP14 LPGAT1 POU6F2 DSCAM BCKDHB AASS NBEA USP46 KCNH8 COL4A5 ATOH1 SEMA6D PJA1 ZNF354C ERICH1 SHISAL1 PHF14 PPP1R12B CCDC185 ZNF365 ASL GPATCH2 TNR SRD5A2 RC3H1 ZC3H6 OTOR CCL4L2 GAGE1 MPC2 ADCY10 KPNA3 PTBP2 RYBP AGR3 GREM2 HYDIN ERO1B FSD1L ITFG1 LOXL4 PCDHA12 DEFB126 CPEB3 FOXP2 SLC1A1 CMC1 IFT56 TSPAN5 SPAG9 GOLGA1 PITX2 CHMP6 DNAAF10 FAM177B GLI3 DDIAS RGS18 CENPVL2 ANKRD55 CCSER1 KIF26B CFTR C10orf67 FIBIN GRM8 DDO GSTA2 SPATA31C2 ZNF225 CRIPTO3 AGXT SMN2 RBKS AGRN DYSF ACTRT1 OSR1 TMEM209 GPHRB RGPD2 MIPOL1 HNRNPD SCAF11 REG3A SLC16A9 LASP1NB MYO6 ZKSCAN3 VWDE STMN2 AGBL4 WDR20 RNF217 SLITRK1 LRRC3B CHRM5 CAPN13 CUL4A EXT1 ARL5A ACAA2 NEK2 ZNHIT6 MAP2K5 CEBPD ZDHHC11 OR2AG2 MBP SPRR2A NCOA1 HOMER2 GOLGA6L6 RMDN2 EXO1 CENPO B3GNT6 THEM4 DCBLD2 DESI2 PTPRZ1 TWIST1 ABCA6 MAGEE2 TTC32 LMBR1 CEP350 NRCAM MFAP2 ALG9 ZNF648 NEUROG2 CNTN6 SMAD7 SPRR2G XCL1 CROT PIK3R3 CFHR3 KCNK1 BZW2 MYRFL COL6A3 ASTE1 KIAA0319L SNX29 HMCN1 CCDC126 ZWINT NCALD SBK2 TRIM21 OR6K2 NRN1 OR4E2 ENAH CDK6 DUSP26 TBC1D9 SPAM1 CCDC178 PYHIN1 TDRKH ISX CRISP3 MACROH2A2 GDPD4 SPRR2E RAG2 TOPBP1 TMEM64 OR2A4 DTX2 SLC12A2 RBM33 RHEX CASD1 PTGER4 CLEC5A SIX2 OR6Y1 BIRC6 NOBOX PPP4R4 TMC3 CSGALNACT1 ATM DRC11 YIPF5 OMG LHFPL2 ISOC1 TMTC2 CYP2R1 PHYKPL SLC26A5 RASA2 DNAJC3 NACA2 NIPSNAP2 MPLKIP AGTPBP1 HECTD2 FAM153A NEK7 FOXN3 SPRR2F RAD54L TRAPPC2 NUDT2 ATL2 DMAC1 DLX6 URB2 GIMAP5 FAM185A ZC3H12B NKAIN3 CTSW GPR52 CACHD1 ZPBP RBM34 SLC35G5 FAM171A1 KCNIP1 LRRN3 PAPPA2 SV2B ADAM29 RNF43 TTLL5 AGAP1 SYT14 RGS21 NKX3-1 CCDC152 FMO3 FOXN2 MET BRINP1 PAAF1 TCERG1L HSD17B12 NCEH1 COX7A2L COL6A1 USP10 LGR6 CSMD3 CLCN5 SLC35B4 LCE1B ADPRHL1 CPQ PSMC2 NT5C1B-RDH14 CSMD1 MYO3A GNAI1 PIWIL3 CBLN4 TPST1 THUMPD2 DMRTA2 KCNIP4 CAPZA3 MRPS10 ZSWIM6 VWC2L MAST2 XKR3 IQCJ-SCHIP1 HAAO AKR1C4 SLC41A2 VWC2 KCNS1 IQUB ANGPTL1 GALNTL5 ARHGAP42 MEMO1 CYRIA TBC1D1 HERC2 RBFOX3 SLC22A12 DCUN1D1 EXD3 ACP3 ABCB5 FREM2 PPP1R3A MTERF1 ZBED1 PPP1R17 DLG2 TEAD1 CAPRIN1 KRIT1 PAM16 VAMP3 MOBP TOM1L1 KIFAP3 TUBGCP3 IFNK PPP1R9A IL22RA2 STIM2 CDC14C TOX2 FDFT1 OR6C3 OVCH2 ELMO1 BDKRB2 HTR1E SLITRK6 PRB4 INHBB MED13 SUMO3 ZNF596 ANKRD36C CR1L LHFPL3 LRP1B PAPSS1 PPHLN1 ANKRD7 LRRC37A3 LPAR3 ENOX1 CAMKMT THSD7B NCKAP5 KAT6B RPS6KC1 TIMP4 OR4K17 SLC8A1 KLHL13 CREB5 HSD17B7 MTNR1B DISP3 IDS FAM78B GRSF1 DGCR6L LIMCH1 CDC42EP3 ORC4 TDRD15 TSHZ3 NPIPA8 TSLIG3A ZNF875 AGMO XXYLT1 MMP7 TAX1BP1 CFAP69 CATSPERT STXBP4 CTAGE6 GREB1L IGSF3 ZMYND11 F11 PDGFA KLHL2 FGL2 MTHFD2 DISP1 TCAF2 SEMA3E WDR19 CROCC SMIM15 ATAD2B GRM3 TMEM243 COPS8 STEAP4 AGO1 INTS9 GDPD1 SPDYE6 PRKG1 ALDH1L1 MC4R ZNF800 RD3 PGBD3 SART1 UST RNF133 CD1A TEX47 DPT LYPLAL1 CNGA2 RTL3 PFKP MTUS2 TAF3 GRM4 WNT16 COL28A1 ATP1B1 FBXO11 RUMY2 PHLDA1 AKAIN1 CFH FDX1 TRIM37 ADSS2 BRAF DTNB LRMDA CTTNBP2 MIS18BP1 CDH18 TBC1D5 EIF4EBP3 VPREB1 LRRC63 TMEM74 EZH2 TPGS2 ATP6V1G3 IP6K1 SYDE2 MUC17 SH2D1A SMIM18 IL7 LAMC1 GRB10 LCE3B MYO7A TUBGCP5 TMEM108 GPR141 PCNX1 RGL1 LUZP2 ARHGAP22 PPP1R2C COL12A1 LDLRAD4 RCC1L CRB1 NUP35 PLXNA4 PNPLA7 ALDH16A1 OR2T2 GPR143 DMRT2 IZUMO3 LANCL2 RGPD1 TMEM178A DKK2 MME KCNJ2 GPSM2 BEGAIN GSE1 SLC9D1 TNFSF4 B3GALNT1 CENPF PATE1 ALDH9A1 GLRA1 OR1L6 PTH2R GOLGA8G WASL OR2W3 PKN1 VSTM2A PDGFC CTSG NBPF9 TBCE HNRNPLL CHLSN POMGNT2 GALNT11 RRAGB COPS7B MYO16 NETO1 DIRAS2 ABCB1 LPA SCGB1C1 OR2A7 ZNF436 GPR180 SP4 TTC39B BCL2L14 TECTA MORF4L2 FARS2 GNG4 ELAVL2 POLR2J3 DENND1B LPAR6 SOX4 LIX1 TNS3 SPDYE8 NDUFA5 TUBA8 STK31 OTOL1 OR2Z1 RAD51B GPR149 BRD3OS NTMT2 ATXN7L1 MATCAP2 CMKLR1 TTLL2 ANXA10 RYR2 RAD51AP2 SIK3 TAAR6 TAF1B ANTXR2 MBOAT2 HDAC9 SLC25A12 RBM41 PTN SPAG16 GSG1 NWD2 PLCH1 CLEC18A HUWE1 SPON1 B3GAT2 TRANK1 RUNDC3B PTPRE IL15 PUM2 DCT CNBD1 PPM1E BRIP1 SPATA31F3 PAWR ITGA6 ZNF479 POGK ZNF727 PBX1 PMCH LRRC59 PDE1C LMOD2 RSL24D1 KHDRBS3 PDK4 KLF14 PRDM6 UBE2E1 ST8SIA3 CAMK2D TRIM58 BTBD3 FH SEC61G LYPLA1 LPP AMY1B KCNMA1 SORCS1 ARID4B SLC7A10 MOCS1 ANKRD18B SPDYE1 LRPPRC XPR1 OR4N2 TSGA13 PTDSS2 TES SYT2 COL1A2 POU2F1 PDE4B KCNS2 NBAS GOLGA6L22 SDR9C7 PLD5 SLC26A8 APBB1 CDKN2C PPP2R2C TCF4 RRP15 SLC35F3 FYN AXDND1 LARP7 PLCB1 ZNF248 ANXA8L1 TMEM45B AKT3 LBR DMRT3 PTPRJ STK32A TAC1 STK39 TMEM215 DPP6 FEZ2 POLR2J2 NDUFAF7 EPRS1 MGMT NUFIP2 PLGLB2 WDR64 TM4SF4 RNF169 DUSP4 IGSF1 SEC22B HLX NBPF3 MRPS33 DLX3 CLEC18B ERN1 OR2A14 PACS1 HOXA1 TMEM106B SELE PKP2 SIM1 DDHD2 FAM20C TENM1 ZNF281 SPHKAP RAB10 SSX7 MSH6 OR5F1 FCGR1A KCNN2 LHX8 KIDINS220 PPP1R36 NPIPB4 MVK OTUD7B ZNF557 XDH CELF5 MUC4 STH C11orf87 CFAP36 MAN2B2 TRAPPC12 TPTE2 NBPF8 TULP1 KCNG2 CDC42BPA TRARG1 TENM4 ABCA13 ZNF267 POM121C ANKRD46 ADGRA1 SRBD1 TMCO1 LRIF1 C1orf115 FERD3L CNOT10 TBC1D3E BNIP3L CHRM3 LMBR1L BPTF DLG1 FAM162B KIAA0040 LOC102724652 HACE1 CLTC INPP4A BUB1B TENM2 FAM156A PDC NBPF12 SBF2 CTIF STAC UBE3C RALYL GINS3 OR2F1 CAV2 KLRB1 ABHD15 ZNF592 GPR37 CALD1 TMEM100 ZSCAN23 CEP78 GJD4 CTNND1 NHLH1 IAH1 CNST CNGA3 GPR22 OR10Z1 MAGEC2 RAB3GAP1 MTR DUSP10 MEIS2 B3GLCT LIG4 RFC1 STK32C RUNX1T1 APBB2 FCHSD2 OR1D5 KIAA1614 PLET1 CACNG1 GMPS ZNF746 DEFA1B IMMP2L POTEC RHOQ ALMS1 FOXD4 ARSB INTU SPMIP7 CDK11B CDKL4 THBS2 CDH7 SPPL2B SYT6 SCAND3 ABHD5 RAB7A SEC61B MED9 NT5C3A TMEM140 CDC14B ST8SIA4 PKDCC RGS7 SSBP2 CCDC102B CPXCR1 COQ8A MKLN1 TMEM191B RBM19 EHMT1 COL5A1 HYCC1 PLEKHH2 HSF5 KLHL4 ACVR2A NXPE1 NR5A2 RASGRF1 GATAD1 SPOCK1 GCGR PID1 PAGE2 SNTG2

Column: 12863_2020_809_MOESM3_ESM.xlsx-uniqe_to_5azaC-GAGE12H
Caption: gene ontology analysis and identified biological processes associated with the selected genes. Out of 2**3**  Additional file 3: Table S1. Genes associated with SMCHD1 genomic occupancy
Genes (82): URI1 RPEL1 GIMD1 MARCO BCL7A RETREG1 HSPA6 ZNF695 ADAMTS2 ITPRID1 FAM53A MMUT SLC15A4 AGGF1 SENP5 HDGFL1 DCDC2C FAM47B TPD52 ZNF124 GIMAP7 NBPF6 CDH4 ACSBG2 TAS2R39 FKTN PRMT2 MED30 PUS1 DOK1 MROH5 STX2 RAB33B EMC3 KRTAP19-8 FAM107B PROX1 OTOP1 PRSS37 TMEM178B SUSD1 ZNF729 IMPG1 CFAP20 TMEM114 NUP210L LRRCC1 CD2AP RBFOX1 GLCCI1 HAS2 SPATA17 TRPS1 MAP3K7 OR6B1 CSRP3 SPINK6 ZNF560 DLGAP2 RALGPS2 NRG3 RGS1 STPG4 FAM180A CNGB3 ENTPD2 C1orf21 NSL1 HNMT CFHR4 FARSB EIF3E PPTC7 TSEN15 GALNT2 SPATA3 MYT1 WDR33 MPC1 NPIPB6 CHRNA4 OR4C3
